Source: Rummagene, which extracts columns of genes from supplementary tables. Genes are given as human symbols even where the study used another organism, and not in the table's order.

Genes (11): BDNF SLC6A4 GRIA1 OPRM1 SOD1 IL6 GRIN1 HTR3A SLC6A3 AKT1 POMC
Column: Table2.xlsx-score1-gene_name; Table2.xlsx-score1-shared_name

Paper: PMC12404943
